Gene lists read by software from the paper's tables and supplementary files (Rummagene). Names were converted to human gene symbols, whatever the organism studied; row order is not kept.

Genes (222): ABCD2 ABI3BP ACKR1 AGXT AICDA AOAH APBB1IP APLP1 ASCL1 BHLHE22 BLK BRINP2 BTLA C14orf180 C16orf54 C1S CAMK4 CASS4 CCDC69 CCL11 CCL19 CCL23 CCR2 CCR4 CCR5 CD1C CD1E CD2 CD200R1 CD209 CD226 CD27 CD28 CD300LB CD300LG CD3E CD3G CD40LG CD48 CD5 CD52 CD69 CD84 CD96 CELF3 CH25H CHIT1 CHRDL1 CLEC10A CLEC17A CLEC4C CLEC4D CLEC4G CLEC9A CMA1 CNR2 COL2A1 CPA1 CPLX2 CR1 CR2 CRTAM CSF2RB CST7 CST9L CTSE CTSG CYBB DCSTAMP DMBT1 DNASE1L3 DOCK2 DPT EEF1A2 EGFL6 EOMES EPYC ERVFRD-1 EVI2A EVI2B FABP4 FCAMR FCER2 FCGR3B FCN1 FCRL1 FCRL3 FCRL5 FCRL6 FCRLA FCRLB FGL2 FLI1 FOLR2 FPR1 FYB1 G0S2 GAB3 GAPT GIMAP1 GIMAP5 GIMAP6 GIMAP7 GIMAP8 GLYAT GPR15 GPR171 GPR174 GPR183 GRAP2 GZMK GZMM ICAM3 IKZF1 IL10RA IL12B IL16 IL21R IL6 IL7R IL9R ITK JAML JCHAIN KCNA3 KCNH6 KLHL6 KLRB1 LAX1 LEP LGI2 LILRA4 LILRB5 LRTM2 LY9 LYZ MAP1LC3C MEOX1 MMP8 MMP9 MPEG1 MS4A1 MS4A6E MYOG MYT1 NCKAP1L NEURL1 NLRP3 NUGGC P2RY13 PAH PARP15 PENK PEX5L PI16 PIK3CG PLA2G2D PLEK PNOC PPP1R16B PRDM1 PRDM8 PRKCB PRTN3 PTGDS PTGER4 PTPRC PYHIN1 RGS13 RGS18 ROS1 RPL3L RTBDN RUNDC3A SAMD3 SCARA5 SCML4 SELE SELP SH2D1A SIT1 SLAMF1 SLAMF6 SLC1A2 SLC22A3 SLC27A2 SLC8A2 SLC9A9 SLCO2B1 SLFN12L SPN SULT1B1 SYT13 TCL1A TESPA1 TEX11 TEX19 TFEC THEMIS TLCD3B TLR10 TLR4 TLR7 TLR8 TMEM145 TMEM273 TMEM82 TMPRSS6 TNFRSF17 TNFSF8 TPSD1 TRARG1 TRAT1 TREML2 UBASH3A VCAM1 VMO1 WDFY4 WIPF1 XCR1 XPNPEP2 ZNF831
Column: aging-14-204081-s005.docx-0-Gene
Caption: both Immune Score group and Stromal Score group (Figure 3C). Thus, these 223 DEGs (**Supplementary Table 4**)

Paper: PMC9134962
